Paper: PMC11045729
Gene lists read by software from the paper's tables and supplementary files (Rummagene). Names were converted to human gene symbols, whatever the organism studied; row order is not kept.

Column: 41467_2024_47785_MOESM3_ESM.xlsx-Fig_4c-Number_of_carbon_atoms
Genes (6): C12orf57 SUPT20H C6 C7 BBS9 C9

Column: 41467_2024_47785_MOESM3_ESM.xlsx-Fig_4e-Number_of_carbon_atoms
Genes (8): C2 C9 C12orf57 C4A C3 C5 C6 C7

Column: 41467_2024_47785_MOESM3_ESM.xlsx-Fig_4f-Number_of_carbon_atoms
Genes (8): C6 C12orf57 C3 C7 C9 C4A C5 NUCLEOLIN
